Paper: PMC8128508
Gene lists read by software from the paper's tables and supplementary files (Rummagene). Names were converted to human gene symbols, whatever the organism studied; row order is not kept.

Column: ott-14-3151.nxml--Name
Caption: 2(MMP2) and MMP9 were calculated with normalization to GAPDH. The antibodies are summarized in **Table 3**  The Antibodies Used in This StudyCHTOPBcl-2BaxMMP2MMP9GAPDHGoat anti-Rabbit IgG (HRP)Goat anti-mouse IgG (HRP)
Genes (5): BCL2, CHTOP, GAPDH, MMP2, MMP9
